Source: Rummagene, which extracts columns of genes from supplementary tables. Genes are given as human symbols even where the study used another organism, and not in the table's order.

Genes (696): LUM, AP3M1, ATP6V1B2, ARF6, PUF60, ATP2B1, CYBRD1, C8orf33, DEK, LAMB1, PTPN11, DIAPH2, THYN1, ZNF148, LMNA, PRDX2, CBX5, NDUFA6, ADH5, MRI1, CD68, GCA, MAD1L1, CRABP2, CAPN2, DYNLT1, TBL1XR1, DHRS4, IMPA1, PDHB, NELFCD, STXBP1, RAB34, GC, PARP1, INF2, AMPD2, GSDMD, LRRCC1, CHCHD3, FAF1, IMMT, NFIC, NDUFAB1, SSH3, HNMT, AKR1B1, ECHDC1, HLA-C, MMUT, SF3B6, NCDN, SLC38A2, LPXN, APPL2, HDHD2, MRFAP1, BAIAP2, IDH3A, ANP32A, ANKMY2, RPS3A, PHB1, SMAP2, IRF2BP2, SERPINB2, PMPCB, PCM1, RAB5B, XPC, SNRPD1, MMP2, ANTXR2, HMGB2, PSMB3, ALCAM, CUL4B, LAMP2, TBCD, CPD, LPCAT1, UQCR10, MRPS27, TRMT5, USP5, ARL8A, ATP6V1D, XPO1, EHD1, FARP1, NIF3L1, ZC3H18, ADI1, DHX30, TST, FLOT2, DNAJA1, ABCC1, PRPSAP1, MRPS18B, GNAI1, NACC1, CHAMP1, APLP2, KANK2, PPIE, RAB7A, PMM1, RANBP3, STAT6, DLAT, AKR7A2, LARP7, PELP1, RAB13, PARP4, CD276, FANCI, TACC2, ASPH, PGM5, AIP, SLC25A1, SNRPB2, POGLUT3, DTYMK, SMCO3, C1QBP, CFL2, SQSTM1, TFAM, ACAP2, GTF2A1, SEPTIN9, ITIH1, MGMT, ERLIN1, RBM17, RASGRF2, ADD1, ACOT9, NRAS, NDRG3, TPMT, MCM6, MFN1, SREK1, MSRA, TSPAN3, ALAD, GPSM1, PSMA4, AKAP8, CORO1C, LTF, PYGL, RUFY3, MIPEP, HADH, MYO9B, EEF1E1, SPR, TPBG, SNRNP200, LSM6, BNIP3L, CTSB, SNX9, CPNE3, GIT2, ASAH1, MYOF, ECM1, WASF3, CTSA, PPIF, IKBKB, DDX23, G6PD, TBC1D13, USP9Y, ABI1, CBR3, ALDH1A1, TECPR2, QDPR, HNRNPUL1, RAB40C, GBE1, TRIM3, PALS2, LIMD1, SGSH, DCTN3, EIF2AK2, PSPC1, HEXA, ARHGAP17, PDHX, PID1, MCM2, VAMP5, MRPL28, BAIAP2L1, HECTD1, CTSC, CSE1L, FN3KRP, TSLIG3B, EXOC2, MRE11, GGH, NT5C2, VPS37A, STING1, CHMP3, LSM2, UBE4A, TNPO2, BLOC1S3, TRA2B, ERLIN2, PCDHGB5, MKKS, TUBB2B, ATP1B3, CASP6, STRADA, LOC102724023, SFXN3, GLB1, NAPSA, PITPNB, NCLN, GMPR2, ASS1, MRPL17, DLST, CPOX, ACO1, CCAR1, MYO6, MRPL18, ECE1, HADHA, FGD4, PPT1, AHNAK, TMED5, DNPEP, IPO9, SUCLA2, PFKM, CHMP1A, TBCB, KIF13A, ASF1A, RBMX, NDUFB7, SPTBN1, GNAI2, NSUN2, ROR1, CAV1, TRIM25, HNRNPA3, ACAT2, SLAIN2, EMC4, FTL, ITGA2, SNX5, CSMD2, GOT2, CBR1, NECAP2, RAB9A, SERPINB1, MGST1, HEXB, ATP5PO, HTATSF1, STOML2, GBP1, TRIP6, GNB1, ITGA6, MTCH1, GSN, CCDC9B, AP1B1, RABL3, UNC45A, AKAP12, IFITM3, EGFR, ALB, SEPTIN7, CLASP2, SCFD1, MAPK14, ANXA6, CLMP, VDAC1, DECR1, BCAS3, ATP5F1C, FLOT1, GLUD1, RIMOC1, CTSL, ZNF787, TRMT112, NEU1, ACADSB, PITRM1, ACADVL, SNTB2, FIS1, SP100, H2BC18, NOP53, CAMK2D, SNRPB, NNMT, LAMTOR3, ANXA4, CD63, BCL2L1, MAP1A, RPRD1B, TNPO3, MYO1C, NAPRT, PPP1R10, SNX6, RRAS, NOSIP, PANK4, RNASET2, CAPG, CLPX, PRPF6, CNOT1, MAVS, MAN2B2, ZSCAN2, DDB1, BABAM1, H3-4, PALS1, CLIP2, PFN2, TBCC, EXOC5, COL12A1, H3-7, FEN1, CISD2, IGFBP5, HK1, EHD2, HSPA2, MYO1B, PTGES2, H1-10, GPS1, RAP2C, PSMD5, PI4K2A, UBE2I, NAMPT, CS, SSRP1, CD81, PRPF8, NR3C1, SCRIB, RRAGC, LNPEP, CNRIP1, IGLL5, TRADD, DCTD, TSFM, TUFM, ALDH7A1, THOC1, DDX46, PACSIN3, UBXN4, POR, MRPL38, CERT1, OPA1, MRPS28, ITGA3, PLD3, UROD, TMEM214, SYNJ2BP, NT5E, ARMC9, CARD19, HSPA1B, PKM, GPX4, CYB5R2, SUN2, SPTAN1, ITGA7, DRG1, STX16, DPYSL2, HEBP1, NDUFB9, CCS, CRYZ, ACYP1, HDGFL3, CD46, PRPSAP2, GALNT5, OPCML, IDH2, PTGR1, CYB5R3, THOP1, TNPO1, VDAC3, PRKRA, HNRNPDL, PTPN23, LRRC40, SLC25A24, CTSD, PLCB3, RPLP1, PDCD6, TBCE, RBPMS, STK10, TCF12, XRCC5, ARMCX3, FH, APBA1, CDK11A, PATJ, NUP85, AK3, COPS2, SHFL, GK, FKBP5, TOMM7, ATP5MK, EMC3, MRPS23, CTSZ, OGDH, CTBP1, MRPL37, ARHGAP22, PNP, GNAS, ETHE1, NUP107, MDH2, NELFA, NAGA, ACTR1A, NUP50, ESD, POLR1D, CYB5A, CCAR2, HSD17B4, PLPBP, FOXK1, EPDR1, RNPEP, MTRES1, ASAP1, CAT, MRPL1, MRPL46, MVD, TKFC, TUBG1, GLRX, NELFB, NIPSNAP3A, NDFIP1, PPA1, UBA7, BROX, PPCS, IDH1, ISYNA1, METAP1, BLVRA, UBXN6, MRPL3, SUMO1, APPL1, CKB, CDH13, MICOS13, SCRN2, MCM5, LACTB2, ARL6IP5, ARL8B, ACO2, FAM162A, OGA, SNX18, MYO18A, SUMF1, ANKRD13A, VDAC2, APRT, LXN, PSMB8, ERAP1, H2AZ2, UQCRFS1, MTCH2, PRDX3, AP1M1, STX8, SCRN1, WNK1, VPS4B, PYCARD, NDUFB4, UMPS, GSTK1, RAB5C, PCDH11X, SEC23IP, ACBD5, COQ9, MTX2, ZCCHC24, NIT2, SERPINA7, PSMA7, UTRN, ATP2B4, HNRNPF, CYC1, HIBADH, GNPDA1, C6orf120, VPS35, MGST3, CUL1, TXNRD1, NMNAT1, CLIC1, A1BG, RRM2B, TNRC6A, CNOT3, PPIH, TRIP13, MT-CO2, SCP2, FAH, SNRPD3, CAPZA1, COX6C, ACOT7, UQCRQ, CORO1B, GTF2I, NAE1, ARL2, ETFB, RTN4, TBCEL, UQCRC1, SH3GLB2, H2BC21, ZNF350, BNIP3, SDHA, HINT2, LAMTOR4, NDUFA13, SVIL, TRIM56, H2AC21, ARL6IP4, MME, TGM2, RAD23A, NDUFA10, H6PD, NSDHL, ATP5F1B, SNX2, UQCC2, CAVIN2, NUMA1, ATP6V1C1, NUDT21, UCHL5, GSR, FYCO1, MAPK3, MDH1, GINM1, SNRPG, PCYT2, LETM1, CAPN1, LMNB1, MRPL19, A2M, MLEC, ARFIP2, ACADM, EIF2B2, MAP1S, SUCLG2, MMS19, MRPL55, HLA-A, YAP1, SNRNP27, UBL4A, ARHGAP18, EMC8, APOC3, STAT3, NDUFS1, SAMHD1, FDXR, BZW1, TSPO, NQO2, NUPR1, EHD3, CAB39, NUP88, WASL, PBX1, ISCU, ADH1B, NQO1, DNAJB12, SNX29, ATP5F1A, GNAI3, STK4, SOD2, SEC62, ECHS1, AP3D1, ADPGK, EXOC6B, ANXA1, NUDT4, HSPBP1, PPP6C, POFUT2, UNC80, BAX, VPS26A, MAPK1, PPP4R1, EVA1B, EOGT, LACTB, B2M, FBL, MAP2K2, SCO1, CCDC25, MVB12A, FAHD2A, HADHB, MACROH2A1, DDR2, EIF4A2, ABHD14B, MAPK1IP1L, ECI1, AAMDC, BPNT1, CUL2, GNS, ARF5
Column: jciinsight-8-167566-s088.xlsx-Protein_Stables-Unnamed_2; jciinsight-8-167566-s083.xlsx-Proteins-Stable-Unnamed_2
Caption: Supplemental data set 6

Genes (14): PPIH, NDUFB9, MRPL19, CUL1, CISD2, SCFD1, NNMT, MICOS13, NUP107, H4C3, MTX2, METAP1, EXOC5, HNRNPDL
Column: jciinsight-8-167566-s088.xlsx-Group_10-Unnamed_1; jciinsight-8-167566-s088.xlsx-Group_10-Unnamed_2
Caption: Supplemental data set 6

Genes (13): GNB1, PSMB3, PDHB, UQCRC1, MRPL1, NRAS, RASGRF2, EEF1E1, SNRPG, RAP2C, GBP1, STX16, CRABP2
Column: jciinsight-8-167566-s088.xlsx-Group_12-Unnamed_1; jciinsight-8-167566-s088.xlsx-Group_12-Unnamed_2
Caption: Supplemental data set 6

Genes (144): BLVRA, CTSL, VDAC1, CERT1, CORO1C, NR3C1, CDH13, UBE4A, ANKRD13A, NOSIP, MRPL46, PTGES2, GBE1, HEXB, GMPR2, PRPF8, AKAP8, DNAJB12, MYO1C, PALS1, MRPL38, CFL2, DDR2, XPO1, ARHGAP22, SCP2, MMP2, SMAP2, TMED5, FBL, DHX30, TUFM, TBL1XR1, LAMP2, ECHS1, PLPBP, NDUFA10, CLPX, ATP2B1, APPL1, MRPL55, VDAC2, MAP1S, IMPA1, RBMX, AP3D1, SCO1, MAP2K2, MAPK14, DTYMK, ZNF148, MAD1L1, PTPN11, MMUT, OGA, DCTN3, TNPO3, AP1M1, SEC62, MACROH2A1, CAPN2, UBXN6, YAP1, NSDHL, CCAR1, ALDH7A1, GNS, ARL6IP4, PRPF6, ACAP2, POR, ARF6, ECHDC1, OPA1, COPS2, MAPK1, MVD, LETM1, CNOT1, TKFC, UBL4A, ACOT7, TFAM, CTSD, CYB5R2, PI4K2A, NIT2, SCRIB, EIF2B2, TCF12, EIF4A2, SLAIN2, ZNF350, UNC45A, ANP32A, RBM17, ETFB, ACAT2, MRPL37, CLASP2, SSRP1, ANXA6, UBXN4, PUF60, CBR1, CTSZ, MVB12A, MAN2B2, CUL2, GOT2, C6orf120, ZC3H18, MRI1, RAB9A, VPS35, NUDT21, ETHE1, ATP6V1B2, MDH2, NUDT4, CHMP1A, ARHGAP17, NT5E, TSLIG3B, ZNF787, NMNAT1, ARMCX3, FAF1, GSN, PMM1, PLCB3, GPSM1, IDH1, HDHD2, DRG1, FKBP5, ASF1A, NELFCD, HIBADH, WNK1, GPS1, GLUD1, MDH1, DDX23
Column: jciinsight-8-167566-s088.xlsx-Group_13-Unnamed_1; jciinsight-8-167566-s088.xlsx-Group_13-Unnamed_2
Caption: Supplemental data set 6

Genes (58): STK10, TNPO1, ANXA1, SNRNP200, SNTB2, MRFAP1, CS, ACADM, PSMD5, TRA2B, SLC25A24, USP5, ACOT9, LUM, AP1B1, NOP53, DDB1, PARP1, MKKS, DDX46, EHD1, BZW1, CARD19, AMPD2, PITPNB, RAB7A, PSMA4, ISCU, HINT2, NELFB, HTATSF1, HNRNPUL1, IPO9, APRT, FIS1, GNAI2, SEPTIN7, GINM1, SNRPD3, ACTR1A, SUMO1, SREK1, IMMT, CPD, IRF2BP2, ADD1, NDUFA6, PALS2, NACC1, ACO2, CAPZA1, HLA-A, ESD, RABL3, MFN1, CHMP3, DPYSL2, RNPEP
Column: jciinsight-8-167566-s088.xlsx-Group_14-Unnamed_1; jciinsight-8-167566-s088.xlsx-Group_14-Unnamed_2
Caption: Supplemental data set 6

Genes (81): SCRN2, TBCB, FAM162A, TMEM214, HSD17B4, THYN1, PPP4R1, STOML2, STRADA, CBX5, NELFA, EXOC2, TRIM3, NDFIP1, HNMT, ARL8A, ADPGK, CD63, BLOC1S3, TBCD, HNRNPF, UQCR10, MTCH2, STAT3, INF2, STX8, SEC23IP, NDUFB7, SDHA, OGDH, PFN2, PDHX, UQCRFS1, BABAM1, PPP6C, PPIE, MRPS28, BNIP3L, PPP1R10, NQO2, CSMD2, UMPS, ITGA6, MT-CO2, ATP5PO, EMC4, PTPN23, H2AZ2, COQ9, NQO1, LAMTOR3, TECPR2, MSRA, TOMM7, UQCRQ, TRMT112, TBCEL, VDAC3, LNPEP, ABI1, PLD3, MLEC, ASAH1, MRPS23, CNOT3, CAV1, QDPR, NIF3L1, PDCD6, MRPL28, CRYZ, TSPAN3, NECAP2, MAPK1IP1L, EMC8, MYOF, GNAS, ARL8B, COX6C, TSFM, NAE1
Column: jciinsight-8-167566-s088.xlsx-Group_15-Unnamed_1
Caption: Supplemental data set 6

Genes (80): UQCR10, BLOC1S3, CAV1, PDCD6, EMC4, BABAM1, NDUFB7, LAMTOR3, TRIM3, PPIE, STRADA, TECPR2, PPP6C, ADPGK, EMC8, H2AZ2, PFN2, CRYZ, ITGA6, MLEC, UQCRQ, CSMD2, ATP5PO, TRMT112, ARL8B, FAM162A, TBCB, TOMM7, SCRN2, MYOF, TBCEL, STX8, CNOT3, TBCD, THYN1, COX6C, PDHX, NECAP2, HNRNPF, COQ9, CD63, GNAS, PPP4R1, ARL8A, STAT3, NQO1, SDHA, MSRA, PLD3, UMPS, LNPEP, OGDH, MRPS28, EXOC2, MRPS23, HSD17B4, NAE1, TSFM, HNMT, TMEM214, ASAH1, INF2, MRPL28, NDFIP1, TSPAN3, NELFA, UQCRFS1, VDAC3, PTPN23, CBX5, STOML2, NQO2, NIF3L1, PPP1R10, MAPK1IP1L, MTCH2, BNIP3L, ABI1, SEC23IP, QDPR
Column: jciinsight-8-167566-s088.xlsx-Group_15-Unnamed_2
Caption: Supplemental data set 6

Genes (52): SP100, DIAPH2, FLOT1, SERPINB1, UTRN, ANTXR2, FYCO1, SAMHD1, PELP1, ATP2B4, PFKM, PARP4, BCL2L1, CBR3, CTSA, PCYT2, HADHB, UBA7, NFIC, STING1, RANBP3, HECTD1, DEK, ECM1, ZCCHC24, ABHD14B, ECE1, PYCARD, ARHGAP18, STK4, CASP6, NCDN, MYO6, FGD4, MIPEP, ISYNA1, IFITM3, CLIP2, CD46, VPS4B, ALCAM, SUMF1, ADH5, RAB13, LARP7, ACYP1, H6PD, MME, GK, MYO18A, TBC1D13, CAVIN2
Column: jciinsight-8-167566-s088.xlsx-Group_16-Unnamed_1; jciinsight-8-167566-s088.xlsx-Group_16-Unnamed_2
Caption: Supplemental data set 6

Genes (27): CAMK2D, RAB34, GSTK1, ALAD, ARL6IP5, MRE11, MGST3, PSMB8, CTSB, GALNT5, FLOT2, EGFR, PTGR1, ACO1, GPX4, PRDX2, SNX6, ANKMY2, KANK2, SNX2, BCAS3, ANXA4, SCRN1, CPNE3, CD68, TNRC6A, KIF13A
Column: jciinsight-8-167566-s088.xlsx-Group_17-Unnamed_1; jciinsight-8-167566-s088.xlsx-Group_17-Unnamed_2
Caption: Supplemental data set 6

Genes (34): SOD2, AHNAK, IKBKB, CCDC9B, SHFL, STAT6, GNAI1, FAH, TRMT5, CUL4B, A2M, ROR1, RUFY3, CKB, AK3, UBE2I, RRAS, MAP1A, ADI1, CAB39, LRRCC1, RBPMS, PPCS, ACADSB, EXOC6B, FTL, TRIM25, AKAP12, SEPTIN9, B2M, RRAGC, ADH1B, GLRX, LIMD1
Column: jciinsight-8-167566-s088.xlsx-Group_18-Unnamed_1
Caption: Supplemental data set 6

Genes (33): GLRX, SHFL, CUL4B, LRRCC1, RUFY3, IKBKB, B2M, STAT6, SEPTIN9, AKAP12, FTL, GNAI1, AK3, PPCS, FAH, EXOC6B, ACADSB, ADI1, CCDC9B, LIMD1, MAP1A, ADH1B, TRIM25, AHNAK, RRAS, CKB, RBPMS, CAB39, UBE2I, TRMT5, A2M, ROR1, RRAGC
Column: jciinsight-8-167566-s088.xlsx-Group_18-Unnamed_2
Caption: Supplemental data set 6

Genes (1022): GOLIM4, GOLGA6L6, SRP9, PPP1R14B, UBXN1, ARL1, ENO1, COL6A2, RPAP3, COL1A1, BNIP1, TUBB3, MAPRE1, PAFAH1B2, GALNT2, OCIAD1, CSRP1, SNRPF, FKBP11, CNN1, TSLIG3A, NME1, PXDN, MSMO1, BCAP31, EIF1AD, WDR44, NEXN, SRPRA, CCDC50, SPART, EEF1G, HMGN2, HNRNPAB, TSSC4, RPL37A, KPNA1, VTI1A, FGF2, DBNL, PSMB2, P3H4, FKBP1A, PACSIN2, BCAT1, CCNE2, ATP6V1E1, RPSA, NPEPPS, RPS5, FKBP14, CTTNBP2NL, P3H3, ITGA1, GOPC, PEX5, CDV3, HMOX2, RPS19, EIF5, EIF3G, JUNB, PHGDH, HSPA4, PGRMC2, VAMP2, VPS37C, CTHRC1, RPS9, GOSR1, TMED1, RRP15, RPS3, YWHAH, DNM2, KTN1, SEC23A, IAH1, RPS18, UGDH, ASCC2, CUX1, SLC29A1, CYCS, LSS, FKBP2, SRP72, CCT4, PEA15, NHP2, DBN1, CHMP6, STRAP, SNX8, VPS37A, REEP5, PAK1, HGS, TFG, RSL1D1, MAP1LC3B, AHCY, HSPA8, TMED9, CCN2, SERPINE2, RTRAF, CSDC2, PDAP1, MYL9, PCK2, MPZL1, CDC34, RPL29, GFPT2, PCBP2, EMC7, FAU, P4HA1, ADPRS, EXOSC4, NAGK, CZIB, MANF, SH3GLB1, DDX3X, CNOT12, ETF1, YLPM1, ACTBL2, NRBF2, YBX1, YBX3, OS9, TGOLN2, FAM114A1, VTI1B, RBM3, HMGCS1, ZFP36L1, RAB3GAP1, UPRT, RPS20, STRN4, MBNL1, TXNDC9, RPL4, BSG, SNX3, KIF5B, CHCHD6, MCFD2, CCT6A, THRAP3, PDLIM7, PYCR1, SSR3, UCHL1, ZNF428, DNAJB4, CDKN2A, RAB1A, AFF1, SMTN, PDCL, NEDD8, TMF1, PRPS1, TUBB6, LIMA1, GIMAP6, S100A13, NRDC, RPL31, RPS29, DDAH2, LASP1, TSG101, SH3PXD2A, PDLIM2, GIGYF2, ITGA5, SNW1, LMCD1, UTP14A, BET1L, AGPS, COPB2, SLC39A14, DNAJB11, NTM, GOLM2, ADSS2, REXO2, EBNA1BP2, EIF3K, TARS1, M6PR, RAB21, CDC50A, EIF2S2, FUBP3, SBDS, GCC2, METAP2, RPL23A, CTIF, ZYX, COPB1, UBAP2, PLOD3, LARP1, NDUFS6, VCL, HRAS, VPS25, DDRGK1, KLC1, ARF3, STX12, SERBP1, RGS10, EEF1D, ACTN1, UBA2, CTPS1, WDR12, TPM4, SERPINE1, GDI1, NSMCE2, BZW2, COPG1, PPP3CA, CCT8, SARS1, DCTN1, TMEM263, ACIN1, CDKN1A, EFTUD2, TM9SF3, RPS4X, ATP6V1G3, EIF2S1, YKT6, EIF1AX, NUCB2, TRIP4, ATRIP, EPS15L1, CORO2A, SNF8, CCT7, COPS8, BTN2A2, FHOD1, PGM1, SAR1B, PSMB6, LGMN, BID, MRPS34, PSMD4, MBD2, TOR1AIP2, UBFD1, RCN3, CCDC43, NIFK, PSMA1, CLTB, FNTA, PRRC1, PSMA6, COMMD4, ZEB1, RAB32, USP15, ILF3, PRKAA1, EIF3A, SHMT2, CTNNA1, NME1-NME2, VCAN, NAA10, ST13, TXNL1, NARS1, PCDHB1, LRRFIP1, BAK1, RNF185, LAMP1, RTN3, EIF5A2, ARFGAP2, COL5A2, HYOU1, PLIN3, SGTB, ANXA2, SSU72, ESYT1, SLC39A7, ALDOC, PPIB, YARS1, VAPB, CALD1, NR5A2, FAP, NUCB1, SORCS2, MPST, YAF2, TMED4, MRPL48, SDF2L1, TTYH3, EIF5A, PPIL3, PDIA3, APOL2, ITPA, CSPG4, RSU1, MXRA7, COPS5, RNF114, HDAC1, GOLGA3, UFM1, PDIA6, GLIPR2, EVA1A, VARS1, EPRS1, DRAP1, DENR, LSM14A, COMMD1, IKBIP, SEC22B, CLIP1, UBE2Z, TXNDC17, NUDC, NACA, CTNND1, PDLIM3, PRP4K, ANXA5, ENO2, RPN2, RPS21, EIF3J, HINT1, GRWD1, SNU13, PSMC4, ITGAV, SRM, RPL38, ARL2BP, ECH1, TPT1, PPIA, SSB, LMAN1, GSTM5, DNAJB1, RDX, PALM2AKAP2, SNX12, CAP1, RPL15, SEC13, PSMA2, LEO1, GOSR2, PSMC6, CDK5RAP3, RUVBL2, NPM3, RIC8A, UBE2A, NUCLEOLIN, UAP1, TOM1, OXSR1, STAM2, ARL3, CHMP5, PIN1, GLO1, RPL36, TBC1D10A, TJP1, PPP3R1, DFFA, BGN, GPX8, ACBD3, CHP1, PSMC1, COL7A1, FBN1, SPCS2, COX17, DYNLL1, RPL12, ARF4, RPS12, HGH1, DDX21, EIF1, SFPQ, RBM4, EEF1B2, PAWR, RPL6, PLXDC2, CALU, STX7, TOM1L2, CARS1, DDX1, TUBA1A, RPL23, BLVRB, TAGLN, MSN, LTBP2, RBMS1, GRSF1, PPP6R3, OPTN, TGFB1, TBL2, GFUS, GIPC1, TRAPPC3, UBE2K, RASA1, ALDOA, GPKOW, CMYA5, GART, PAFAH1B1, IRGQ, ERP29, ATP6AP1, USP7, DVL2, HBS1L, ARMC6, DNAJA2, YWHAG, LDLR, SNAP23, RPL27A, SPATS2L, PABPC4, AIMP1, TIPRL, POLR2E, TGFBI, PLOD2, BCL10, PRDX5, PPM1G, SUGT1, CCT5, RPS14, PTK7, ACSL3, SLC1A4, MAP2K1, EIF6, PROCR, EIF3B, CTNNB1, CYP51A1, BORCS5, RPL35, STX5, RPN1, CBFB, LEMD2, RANGAP1, PTMS, RECQL, BOD1L1, FSTL1, RPL32, PRKAR2A, SETD7, PPP2R1A, RBMS2, CHMP2A, CLASP1, PSMD11, PDLIM4, ILK, PRDX4, HSPH1, SPATA18, STK24, RFLNB, BPGM, PSAT1, RPS13, TRAP1, ATG3, NECTIN3, GALK1, KPNA2, CANX, CMPK1, UBA5, USO1, ALDH1B1, DDX5, RALY, SERF2, FHL3, PDCL3, THBS1, RPS26, STARD3, RBM39, G3BP1, EIF4E, RPS6, CNN3, PCYT1A, ERP44, CALM3, GMFB, PSMD9, BTF3L4, LIMS1, PIN4, DUSP3, HSPB1, EIF2A, PLCH1, SEC24B, RAI14, LAP3, REPS1, SEC24D, SLC7A5, RPL24, PPP5C, VAPA, SERPINH1, NTMT1, GRB2, PDLIM5, FKBP7, RPS10, PPP1R18, TBCA, FUBP1, UBE2N, COL16A1, UBE2J1, CKAP4, RPS27A, TMOD3, CSDE1, RCN1, PGM3, SPECC1L, PPP2R2A, DCUN1D1, RPL35A, CWC15, RRP1, BPNT2, NOMO1, SLC3A2, POLR2C, RPL10A, SRP19, LAMA1, SF1, CLIC4, RAB6A, IQCM, ELOB, ARHGAP1, CCT2, PRRC2C, PAF1, UFL1, TMED7-TICAM2, FERMT2, SNX4, ASNS, IPO7, GCN1, GMPPB, SRA1, PURB, TRIM32, SRP54, PARVA, MYL6, PDCD6IP, SYNCRIP, GRPEL1, COL6A3, RAB11B, YIPF5, QARS1, ZNF34, LRPPRC, FKBP3, CALR, COMMD8, HMGA1, DSTN, ZC3H15, PLS3, EMC10, TCEA1, PDGFRB, RABGEF1, ARFIP1, HSP90AA1, HSPA5, PLOD1, ACLY, COPZ1, MYBBP1A, DNAJC9, FAM3C, HNRNPA0, C12orf57, RAB2A, GTPBP4, BCAN, CDC42EP1, PMM2, ALDH18A1, RPL26, UPF1, FHL2, TIMM44, HSP90B1, U2SURP, PPP4R3A, AVEN, TPM2, PFDN2, FAM50A, CRADD, PSMA3, SKP1, DIAPH1, ABHD10, UFD1, CEP41, SPECC1, STUB1, DPM1, AKR1C3, RPS2, NLRP2, RBM14, NLN, ARFGAP1, LMAN2, ALDH1L2, PFN1, EIF3H, ABCE1, PAIP1, SNRPD2, GOLPH3, EDF1, SPARC, HABP4, MTDH, MRC2, CCNDBP1, ARFGAP3, LRP1, PRAMEF12, ACTN4, RRBP1, COPA, EHBP1, NUFIP2, PXN, ABRAXAS2, NAPA, COL1A2, UBE2M, CD2AP, LRP10, DDAH1, NUDT9, SDHB, TMEM9, HOOK3, RAB18, HYI, PCBP1, KRTCAP2, CDH6, PABPC1, UBA6, HSP90AB1, PSME3, GOT1, AIMP2, SND1, PSMC2, EPHB2, AKT1S1, PGLS, USP14, PURA, RABEP1, FKBP9, MESD, MAGED2, OLA1, FKBP10, GLS, CAPRIN1, SH3GL1, CCDC88A, MAP4, IGFBP7, RAB23, PRNP, TAGLN2, TMX1, EIF4G1, PSMA5, GFPT1, ENG, IGBP1, EIF4A1, PSG5, ABCF1, CSNK2B, VASP, ATL3, GLRX3, TNS1, GOLGA5, SZRD1, YWHAB, FAM177A1, KHDRBS1, EIF2S3, DYNC1LI1, ITGB5, ANXA7, FN1, PPP1R2B, RPL14, EPS15, SELENOF, PRRC2A, PSMD7, PRDX1, ACP1, ATP5PB, DYNC1LI2, CASP3, GIGYF1, GOLGA4, ACP2, RALA, AARS1, MSRB3, RPS28, RCC1, GAPDH, CNN2, GPALPP1, GNAQ, CLCC1, CAND1, NACAD, RPL7A, SPOPL, XPNPEP1, SDC4, STX18, FLNB, RPL22L1, GSTO1, PWP1, PRR14L, PCMT1, TAX1BP3, STAU1, HSPA9, HDLBP, EMC2, P3H1, AKR1A1, PICALM, GSPT1, TMED10, PPP1R12A, CLPTM1, UGGT1, KLC2, BTF3, MEMO1, P4HA2, GORASP2, TNC, CEP170, HSPA13, RAP1GDS1, DNAH10, CCDC8, CLCN5, PRDX6, CDC37, NAPG, IMPDH2, BICD1, P4HB, LRRC15, TMEM59, LAMC1, ATXN2, CNOT9, PSMC3, CNPY3, STIP1, TXNDC12, CSRP2, LRRC59, CLINT1, PARK7, NAP1L1, SGCB, PSMC5, S100A11, APIP, CRTAP, STK39, DAG1, SSR1, SGTA, TXNDC5, EEF2, SCAF11, BLMH, MYL12B, PSME3IP1, DPYSL3, ITGA11, DNAJC3, UBQLN4, NIPSNAP1, TOX4, CCDC86, ETFA, GARS1, CCDC9, DLG1, SORBS3, OTUB1, PSPH, IPO5, HIP1, EEA1, EIF5B, EIF4B, HM13, PPM1A, OR1M1, CFL1, BSDC1, RPL13, UBL5, NDUFS4, SIRPA, HSPB8, PTGES3, HSPB7, THBS2, UBE2V2, GLG1, ATXN2L, POLR2H, SSR4, FAF2, ATOX1, CDH2, ABCF2, SAR1A, BASP1, PALLD, PHB2, G3BP2, RTCB, MTHFD1L, CDC42EP3, COL6A1, COPE, NECTIN2, MTHFD2, PGK1, SNX1, NDUFAF4, PRRX1, COL5A1, RPL22, SEC63, TWF2, RPL18, PSMB7, SPAG17, TSC22D2, DAPK3, KPNA3, DARS1, IFI16, SAMM50, YIPF4, TMED2, HERC4, ACOX1, B4GALT5, AK1, NCSTN, HERPUD1, CLTA, LRRC47, DYNC1I2, GCLM, ATAD1, PSMD13, TLN2, PRKAR1A, LUZP1, C1orf198, EIF4A3, SYNGR2, VASN, UFC1, EIF3F, DMAP1, UBE2R2, TUBB2A, COPS4, SRSF3, TNRC6B, ISOC1, PPP2R1B, PPP1R9B, ZC3HAV1, ELOC, LNPK, ARCN1, PSMD2, LMO7, RILPL1, MAP7D1, AMPH, DDOST, DCK, KPNA6, ZNF207, DNM1L, COL3A1, STIM1, BUB3, PELO, PSMD8, USE1, RHOG, EZR, EIF4H, RPS25, SRPRB, GOLGA1, SRP68, ENDOD1, ZPR1, EEF1A1, STAM, GABARAPL2, ACAA1, SEC61B, TPM1, SYAP1, ATP6V1F, CCDC47, SLMAP, TPP2, GMPPA, NHERF2, DCTN5, ERC1, IGF2R, MYH9, COG2, MARS1, ARHGEF1, SMAP1, KARS1, RPLP0, PRSS33, TEX264, PLAA, SEC31A
Column: jciinsight-8-167566-s083.xlsx-Proteins-Up-Unnamed_2
Caption: Supplemental data set 1

Genes (44): ALDH4A1, CASP1, TBC1D23, SELENBP1, PLBD2, TRA2A, COL18A1, PIP4K2B, PDCD4, RBM33, CDC42EP4, AK5, C1S, AARS2, CEMIP, RHOC, APOE, TJAP1, FCGRT, GPHN, CAPZB, NPC1, PUM1, LAMA4, QPRT, GBP2, IRAG2, LHFPL2, CPM, STX6, PNKP, FLG2, OXCT1, DPP4, PCMTD1, FHL1, SP1, ARSA, CD109, IRAG1, ALDH2, PCBP3, FOSL2, GPD2
Column: jciinsight-8-167566-s083.xlsx-Proteins-Down-Unnamed_2; jciinsight-8-167566-s089.xlsx-Protein-downs-Unnamed_2
Caption: Supplemental data set 1

Genes (1466): EPS8, SCAF8, GRHPR, AHSA1, MIA2, SYNPO2, GSTM4, GSTM3, LAMB2, CMBL, NIBAN2, ACOT8, ZC3H4, DHX15, PPP1R13L, PYGB, STT3A, SF3B4, FLNA, SYNPO, SH3BP1, GTF2F1, TIMP1, CD99, SQOR, MAP2K4, TARDBP, GM2A, RAB5A, MTHFD1, TSLIG1, NUMB, EXOC3, SUB1, MAP2, VPS29, FMO1, NUDT5, RHOA, MIA3, PALM2AKAP2, UBE2L3, TP53BP1, HNRNPDL, PGAM5, NIBAN1, JAM3, PHAX, GPC6, SUMO2, CIAO2B, ABCA12, SERINC1, DR1, COPS7A, EIF3L, PLRG1, ARPIN-AP3S2, RNPS1, COASY, UQCRC2, GALM, DKC1, CD59, PPP6R1, CLTC, MRPL13, ATP1A1, COMMD9, FAM107B, CAVIN3, PAPSS1, ACTR1B, HEBP2, CALCOCO1, NUDT1, RALB, SEC61A1, GALNS, IK, IARS1, STX2, TOMM20, TOMM34, SCARB2, MAT2A, DCD, VPS35, BKGD, DCPS, HSD17B11, S100A16, RFTN1, FAS, PZP, ATP2A2, GOLPH3L, RABGGTA, STRN, HLA-B, PPP1CA, PFDN1, SMC4, APEH, RDH11, CIAPIN1, API5, NEK9, HNRNPH3, PPM1B, COX5B, HPRT1, APOBEC3C, CHORDC1, NMT1, PML, ATP5MF-PTCD1, DCTN2, ANO10, AHNAK2, CHMP1B, DNAJC10, EXOC1, NRBP1, CP, IPO4, HS1BP3, GOLGA7, SH3BP5L, GNG12, URM1, ENAH, TXLNA, TOR1AIP1, TMA16, NUP62, USP9X, FARSB, VAT1L, H1-4, CCDC51, PAPSS2, XPOT, CFAP100, IST1, SART3, ITGB3, BAG3, WBP11, GPNMB, OXR1, RPS8, TMEM119, AK2, FNBP1, STT3B, CCM2, RBM12, COTL1, FKBP15, RPL28, FUS, GLUL, ELAVL1, ATP5IF1, GTF2B, EPB41L2, MRPL40, MEAK7, GSN, IGFBP3, MTPN, SRP14, ITGA4, XRCC1, UBE2H, NCAPG, DIPK1A, KIRREL1, LRPAP1, SNRNP40, LZTFL1, NAXE, DDX6, FLNC, MFF, NASP, UBAP2L, PPP2R5D, U2AF1, ZC3H11A, TCF4, YWHAE, RPL36AL, PA2G4, WTAP, FKBP4, SET, CFDP1, PON2, ADISSP, SAP18, RPL21, HMGCL, MICAL3, FILIP1L, SRSF11, AIDA, HNRNPH1, AKT2, FKBP8, MMGT1, LUC7L3, SH3D19, CUL3, SHOC2, TOMM70, CHMP4A, LMNB2, HSPD1, CD47, HNRNPUL2, ACY1, YWHAZ, ITGB1, GATAD2B, EIF4EBP1, PGP, UPF3B, PHF5A, ATG5, PDHA1, WASHC3, NOL7, PGD, SRSF1, S100A10, EPS8L2, MYH10, NDUFS5, TUBAL3, STX10, DNAJC21, MRPS31, PTBP1, PPME1, DNAJC19, NUTF2, RPL19, FXN, DES, MRPL49, ANXA11, PMVK, R3HDM1, MGLL, FYTTD1, VAMP7, SLC44A2, MOGS, IWS1, RTL8C, EXOC7, PRKDC, RAP1B, GYPC, ARSB, HYPK, SAE1, FRMD6, TUFT1, GNB4, DYNC1H1, COMMD2, MMAB, ITIH4, SLIRP, RUNX1, TBC1D10B, SRSF5, RNF214, USP47, MYL6, CCDC124, AP2B1, HDGF, PPM1F, XPO7, ASPSCR1, DCPH1, LMO7, COX7A2, ERCC5, RABGAP1, TCP1, PAK2, CCT3, PBDC1, DDT, USP13, MYL6B, MYLK, YTHDF2, COG3, FXR1, TIMCC, SRSF8, SEC24C, MYDGF, NAP1L4, BRD3, ARHGDIB, OTUD6B, APEX1, FNDC3B, PSTPIP2, TMUB1, CTTN, MAPK10, PCYOX1, GPC1, GNG5, NCAPH, TMOD1, ACAA2, GUK1, PIGS, PDIA5, SNRPC, RBM42, TWIST2, RPE, MRRF, TMEM258, RSF1, APOH, SART1, IARS2, BIN3, THAP2, C4B, PEX11B, CSNK2A1, H2AC20, ADGRE5, ME2, RPL18A, NOC2L, ACTN1, MFGE8, SARNP, H2AX, SUMF2, CD82, NT5C, RRAS2, FADD, THY1, RPS24, H1-3, ISG15, FAM234A, SNX17, SF3B3, VBP1, PJA2, PTGS1, NPLOC4, RPS11, TRIP11, STRN3, MORF4L1, BAG6, TRIR, AKR1C2, PRPF4, LSM12, TERF2IP, AGK, CAV2, PSMD14, DAD1, CLIC2, NCBP3, AARSD1, HLA-C, TAF15, DPM3, EIF3M, HNRNPH2, WASHC2C, EXOSC3, COXFA4, NDUFB10, CDH11, GSDME, ERLEC1, RPS27L, C9, ATP5PD, ZNRD2, ENY2, PTPA, MCTS1, MOB1B, HMGN1, LEMD3, UBR7, PTRHD1, NPEPL1, PLD1, SF3B2, CD151, CHRNE, EHBP1L1, DBI, SAP30BP, SRGAP1, PRMT1, CD9, NNT, ARHGAP44, GCSH, HUWE1, TIMM50, RPLP2, VPS37B, CRK, STX4, CRIP2, PHACTR2, DCTN4, NDUFA2, MVP, STARD13, CSK, EMD, UBA3, GCLC, NELFE, PFDN5, TRPV5, SEPTIN11, COX4I1, DDX19A, ANP32E, MRAS, ERO1A, PPP1CC, SUMO3, PVR, RNF2, TMX4, CBX1, SFXN1, IDH3B, SCCPDH, NDUFS3, IKBKG, TOR1A, PBXIP1, GDI2, CKAP5, MAT2B, PRUNE2, CAMK1, MARCKS, ACAT1, AIFM1, TCERG1, RPS15, PYM1, SCAMP2, SPTLC1, TSC22D4, RPS16, ZFR, WASF2, DBNL, DYNLRB1, CCDC186, QSOX1, ITM2B, RPL36A, PDCD5, NUP54, NUP98, MACO1, NUP43, CHERP, GBF1, PSMD1, RPL5, ZRANB2, SMAD3, SLC25A11, XRN2, TRIM21, TBC1D15, MPDZ, AP2A2, BCAR1, ROCK1, NUDCD3, CERS2, PAICS, OSBP, OSTF1, MFAP1, BCAM, TUBB4B, MRTFA, SH3BGRL3, NUP35, WDR11, NONO, RUFY1, GPX7, RAB1B, SDF2, TCEAL2, PPFIA1, PSMB4, MIF, RACK1, FAM114A2, EPB41L3, PTPN1, ACSL4, PDLIM1, TSSK4, CHMP4B, CASP7, KNTC1, JUP, SEMA7A, H2BC13, TUBGCP2, TRIOBP, ATP6V1H, U2AF2, MTX1, CTBP2, BRK1, MRPL4, RBM8A, SNRPA, SCUBE1, TES, HSF1, SNAP29, ARHGEF11, DDX39A, ZNF326, VPS26B, ENPP1, PPP2CA, SNRPE, FXR2, CRKL, EFL1, PCNA, CLU, VCP, TP53I3, SEPHS1, SCAMP1, MAP1LC3A, AP1G1, GNPNAT1, PLCG1, MRPL58, TPD52L1, SF3B1, FDPS, ISY1, MT-ATP6, NCBP1, C17orf75, AAK1, CADM1, COLGALT1, CCDC158, PIR, TBC1D12, APMAP, GNB2, EPHA2, PFKL, PTRH2, CLIC3, KPNB1, RTN1, RNASEH2A, ATP5ME, COL15A1, NOP58, PTTG1IP, GNL1, XRCC6, SRSF4, CPSF6, MRPL53, SSBP2, MYEF2, TOLLIP, GRIPAP1, EIF2B4, DAB2, PRKACA, CUTA, CSTB, DNAJB2, ECPAS, MARCKSL1, RTN4, MRPL50, CNOT7, MT1X, CDKN2AIP, CTNNBL1, PSIP1, BIN1, CD99L2, COPS6, CES1, H1-5, PNPO, ADAR, ARHGEF17, HMGA2, PDE5A, WAC, SHPK, PIP4K2A, DDX42, UBQLN2, NDUFAF2, HNRNPD, LARS1, TRAM2, SEPTIN10, SNAPIN, NPC2, SYPL1, CAST, MATR3, SMARCC1, VPS28, SLC39A6, H1-2, GNA11, DCUN1D3, AP3B1, CBX3, SYMPK, SYNC, FABP3, PSAP, IGF2BP2, BANF1, TPM3, RBBP4, CCDC6, SCAMP3, PSMB1, RBBP7, MPRIP, NCS1, CD55, ALDH9A1, NDRG1, TWSG1, DNAJC7, SRRM2, EIF3C, CNN3, TACC1, APP, URI1, SHQ1, PEX19, PSMD12, EFHD2, PLEKHO2, HNRNPR, ERBIN, ARHGEF7, SMS, GAA, VTA1, HSPA12A, STMN1, ATP6V0D1, CNP, RTN2, ABI2, PPIC, SUCLG1, NUP214, RANBP2, GSTM2, SRRT, RETREG3, APOA1, RPL7, PDXDC1, HSPE1-MOB4, RABEP2, CASS4, TRNT1, STXBP3, TSPAN10, SNRNP70, ARHGEF2, PRPF19, MANBAL, BST1, PEAK1, GATD1, MAGED1, GNL3, FIP1L1, CAPZB, THTPA, CPQ, SPTAN1, TOMM40, NFKBIB, SYNJ2, COPS3, RPS27, ABCF3, FTO, TMSB10, RMDN3, DST, RSRC2, MCM3, CHMP2B, CRYAB, EPN1, PLEC, NEXN, MRPS7, STK11IP, SGCD, MRPL41, S100A6, SMIM20, ILF2, VRK1, OSBPL3, GLRX5, LONP1, REPS2, HDGFL2, NLE1, ROCK2, FOXP1, DUT, UBE2G1, SEC11A, EDIL3, SYNM, SYNRG, PSME1, SIMC1, HEXIM1, SF3B5, PFKP, RNH1, RAB3B, PRPF3, NUP58, TCOF1, H1-0, PLSCR3, RECK, PGM2, PRDM2, TBC1D17, ERGIC1, DHCR24, IGF2BP3, OAT, DNAH9, EBF2, ADK, MECP2, NUP155, CACNA2D1, NDUFV2, HNRNPA2B1, UBA1, HMGB1, HCFC1, TTC1, LSAMP, RAB14, TPD52L2, GNA13, PCOLCE, NUBP1, TSPAN4, SLTM, AFDN, PREP, UCHL3, MAP3K7CL, EIF3I, RANBP1, SHC1, LYAR, SPDYE13, EPHX1, PUDP, KMT2C, CSNK1A1, ASNSD1, BCAS2, RIDA, ZC3H14, SPAG9, ACYP2, KIFBP, AOC3, TXNRD2, TWF1, SWAP70, NUCKS1, CARM1, RPL8, VPS4A, RNF20, NAA15, TUBA1C, PDIA4, NUP93, SHROOM2, HARS1, TAB2, NOL3, MAP1B, IMPACT, DPYSL4, GMPS, EIF3E, LPAR1, AHCTF1, CPT1A, POTEJ, UBLCP1, DLGAP4, AP2M1, SNCG, DNTTIP2, GPI, FABP5, SF3A2, HSD17B10, RHOB, METAP2, BRIX1, DAZAP1, SDSL, MCAM, TOMM5, PRKCI, MRPS22, PTMA, NSFL1C, MYH11, AHCYL1, VIM, RTCA, CACYBP, AFG3L2, PSMG1, CHLSN, PFDN4, PABPN1, EMILIN1, RBM25, RPS7, PRPS2, PCNP, HAGH, EIF4G2, RRS1, BCL2L13, MRPS26, UBE2D3, WDR5, PRCP, ARK2N, OGFR, CRELD1, FAHD1, HNRNPA1, BOP1, OVCA2, TALDO1, DTD1, SDE2, PPL, PHPT1, GAN, RP2, TMPO, RELA, MRPS16, SLC35F6, LTV1, NOTCH2, ITIH2, SLC2A1, NXN, EPN2, LTA4H, MMP14, NDUFA12, NENF, C11orf68, FTSJ3, APOA4, GYS1, MOCS2, SMPD1, TUBA4A, VMA21, TAOK1, NUP153, PPP2R5E, CCDC90B, TPI1, ADD3, HNRNPK, AHSG, SLC25A6, TMX3, RAD23B, UQCRB, TOMM22, COX6B1, NAA50, SH3BGRL, SVIP, CYFIP1, WDR17, NES, NUDT2, PCBD1, SIAE, HSDL2, CAVIN1, BUD31, SH3KBP1, EWSR1, MAP4, ACAD9, TXN, TIGAR, NDUFB11, DIABLO, MXRA7, HNRNPU, THUMPD1, CENPE, CSTF2, ARGLU1, YWHAQ, HTATIP2, RPL39, MICAL1, ISLR, PHACTR4, JPT2, DDX39B, COMMD3-BMI1, CAPS, PDGFRA, PRKCA, MACF1, RPL13A, PAFAH1B3, RPL11, CARHSP1, RABL6, RNF25, WFS1, ATXN10, DPP3, NCK1, LSM1, ALYREF, RAB3GAP2, EIF4G1, EHD4, GNG2, PHLDB1, MRPL11, PMPCA, RMDN1, HNRNPL, CLGN, RAB8B, CYB5B, LDHA, NDUFA5, ERGIC3, YY1, ESYT2, SDF4, WDR1, LZIC, LDHB, ATP6V1G1, KCTD12, EGLN1, CCDC134, CNBP, PPP1R7, PLXNB2, SAFB2, PDIA3, PICALM, BTF3, PGAM1, PDP1, MRPL44, TFRC, PPIG, BACC1, SUSD2, SF3A3, LDAH, CDC42, C3, RRP1B, HMBS, TMOD2, SLC1A5, PSMD10, CRTC3, RPS15A, PKN1, TKT, DHX9, PSMB5, QKI, C11orf58, NGDN, CREB1, SRI, TMEM230, CAP2, NDUFS8, LIMCH1, NDUFB3, PEPD, RABAC1, ARVCF, F3, UACA, EDC4, SNRPA1, NDUFS2, SLC4A1AP, EXOSC6, LGALS3, CCDC93, BAG2, LPP, HSPE1, CRELD2, HCCS, FBLN1, LGALS3BP, VAMP3, NFS1, HMOX1, HNRNPM, FCHSD1, LOX, AGFG1, PAXX, PPP1R21, SKIC8, ZC3H13, TIAL1, ECI2, PEX14, BICD2, HRNR, TMEM245, RPS23, ZMPSTE24, FLII, NOP56, SERPINB8, RPL3, CPPED1, PPFIBP1, PFDN6, PDCD10, FAM120A, NOP16, NHERF1, PSMD3, ABRACL, RABIF, DPP7, PSMD6, TOP1, CDC5L, TSPYL5, ERAP2, MYG1, GSS, TP53I11, CASP4, SLC45A4, WDR77, HDDC3, SPCS3, LIPA, TLN1, FTH1, RBM10, VAT1, PALM, GOLGB1, LRRFIP2, UBE2V1, RND3, SOD1, KLC4, SPATS2, SRSF10, PPP1R11, ATP5PF, SLK, DLD, PNN, PKM, NOLC1, BET1, TRIO, PCBD2, RAVER1, CDC73, OLFM1, POFUT1, TUBB, PRPF40A, ASL, BRD4, SRSF9, SRSF7, LUC7L2, TMEM33, GLTP, COPS7B, RARS1, RAN, LMBRD1, EIF3G, NTPCR, F2, APOO, DNAJA3, PDE4DIP, CARD16, CAPZA2, SERPINC1, GSTM1, BAD, MRPS25, DNAJC8, MIX23, AASDHPPT, SERPINB6, MAPRE3, TSC22D1, PQBP1, SH2D4A, IL6ST, STOM, GSTP1, TAB1, SDCBP, CUL4A, GADD45GIP1, USP10, HPF1, OTUB2, RAB10, TRIP10, CLIC6, RPL30, NAP1L1, RAB8A, PRAF2, ARMCX1, OTUD4, RBM26, DCN, LIN7C, RPF2, ADAM10, NUDCD2, WDR55, CACNB3, RPL27, CWC27, CACUL1, RPS4Y1, HNRNPC, LSM4, ADSL, AP3S1, MICALL1, RNF41, LAMTOR1, RBX1, EIF2B1, RAB35, RAB11FIP5, HMGB3, LSM7, ATP6V1A, FSCN1, TMEM43, MRPS6, PFAS, SLC25A3, MAGOHB, CCDC22, NFIB, LGALS1, ERH, ME1, GBA1, INPPL1, KHDRBS3, IQGAP1, SF3A1, CNPY4, TRIM28, CBFA2T3, MAN2B1, SYNE2, ANKFY1, BORCS6, HLA-A, CRYZL1, SEMG1, TMCC3, TGFB1I1, KRI1, PPIL1, ITSN1, SON, CPSF7, PRKG1, PRKCSH, RPL17, PEBP1, HIKESHI, MEIS1, PGRMC1, MRPL43, FDFT1, MZT2B, SIGMAR1, POLR1C, MPHOSPH10, WASHC5, HSD17B12, AGA, PPID, HSPB6, SDC2, CNDP2, LMOD1, UBTF, PDRG1, PHLDA1, SLC25A5, GYG1, HBD, ACOT1, SERPINF2, RPL37, TJP2, EFNB1, AOX1, RUVBL1, EMP3, GANAB, UIMC1, IFT27, TSN, HOMER3, SIRT2, UGP2, TATDN1, BYSL, EPM2AIP1, NPTN, LYPLA1, PDZD11, FASN, LMF2, PLP2, ZNF667, DNAJC5, PPA2, CD44, TRPA1, HIBCH, TRAFD1, SMARCC2, KIF14, LUC7L, IDI1, EXOC4, SRSF2, BECN1, AP2A1, BCCIP, SRRM1, ARIH1, RER1, COMMD10, RPL10, ADRM1, TPR, CYRIB, SMC2, PRMT5, CLEC3B, MXRA8, CHTOP, NSF, SRGAP2, IFT25, KPNA4, PLCB4, DNAJC13, GTF2F2, LRRC1, SAFB, HPCAL1, AP1S1, TMEM165, RPL34, FCHO2, TBC1D5, PPP1R8, SCD, RWDD1, CAPNS1, RCN2, TMEM109, S100A4, NANS, TNS3, TCEAL5, ATP5F1D, COX5A, KCNK2, GAR1, ANP32B, RAC1, SEC16A, MACROH2A2, PAIP1, HDDC2, KHSRP, POLD1, UQCRH, SYNE1, TPP1, NDUFA8, H1-1, SMNDC1, RO60, TTLL12, RABGGTB, SCARA3, STAT1, NHLRC2, GLOD4, PEF1, PSMF1, MPHOSPH6, COA3, PDXK, ANPEP, DNPH1, VAMP4, KPRP, ARHGDIA, MAP4K4, SEPTIN2, STAT2, IRF2BPL, TM9SF2, SACM1L, CPNE1, BCLAF1, SORD, ITPRID2, SEC61G, TM4SF1, IFIT1, RPRD1A, SUPT5H, ATP1B1, RBFOX1, LTBP1, DKK3, EIF3D, SMC3, SSBP1, YTHDF3, SDC1, COPRS, SEPTIN8, CSTA, DPF2, FARSA, SLC16A3, MTAP, ANXA3, TMSB4X, YME1L1, DCTPP1, GAP43, NPM1, PPP1R12C, EIF4G3, TRIM38, DCTN6, UBXN7, LSM8, UBQLN1, MICALL2, RETREG2, COMT, WARS1, SMARCE1, CD36, BAG5, PSME2, DIDO1, ATAD3A, IFIT3, SMU1, ATIC, IFI35, MTSS2, CIRBP, TCP11L1
Column: jciinsight-8-167566-s083.xlsx-Others-Unnamed_2
Caption: Supplemental data set 1

Paper: PMC10132153 (part 1 of 5)
